Paper: PMC4733217
Source: Rummagene, which extracts columns of genes from supplementary tables. Genes are given as human symbols even where the study used another organism, and not in the table's order.

Column: main.nxml--Gene
Caption: in the polyposis cohort representing genes most likely to be associated with disease (see **Table 4**)  List of 49 genes which may be implicated in disease (unique to the polyposis patients and not observed in the DGV). Note the gene symbol, description and if the gene is normally expressed in the colon (www.proteinatlas.org)ADD3AIM1AMICA1ANKFN1APCARHGAP25ARHGAP26ARHGDIBBCL2A1BOD1LC17orf95C20orf199C5orf56CCDC19CDH11CEACAM6DDX10ETV6FAM184BFKBP1AG0S2GALCGAS7GPR65HCN1HSD11B1JMJD6LAMB3LCA5MFSD11MPZL3MXRA7NAMPTNUMA1PLEKQKIRFT1SELLSFRS2SH3BGRL2SMAP2SMC3SNORD12SNORD12BSNORD12CSTK17BSTX8TAGLN2ZNFX1
Genes (43): TAGLN2, MFSD11, DDX10, BOD1L1, LAMB3, STX8, ETV6, ARHGAP25, NUMA1, QKI, STK17B, MXRA7, GPR65, JAML, APC, CDH11, RFT1, ADD3, JMJD6, LCA5, CFAP45, GAS7, SH3BGRL2, GALC, MPZL3, SMC3, ZNFX1, PLEK, CEACAM6, SMAP2, ARHGDIB, ARHGAP26, SRSF2, FKBP1A, NAMPT, FAM184B, HSD11B1, BCL2A1, METTL23, ANKFN1, G0S2, SELL, HCN1
